Paper: PMC12206644
Gene lists read by software from the paper's tables and supplementary files (Rummagene). Names were converted to human gene symbols, whatever the organism studied; row order is not kept.

Column: SupplementaryFile1.xlsx-Table_S2-SBT_Identity_Treg
Genes (32): ACTA2, BCL2L11, CCDC141, CCNG2, CDK14, CTLA4, F5, FCRL3, FOXP3, GBP5, GCNT4, GPA33, ID3, IKZF2, IL2RA, INPP5F, OAS1, PYHIN1, RBMS3, RTKN2, SELP, SGPP2, SLC12A6, SMPD3, ST8SIA6, TIGIT, TMT1A, TNFRSF1B, TRIB1, TSHR, VAV3, ZCCHC14

Column: SupplementaryFile1.xlsx-Table_S2-SBT_Identity_Teff
Genes (10): ABCB1, CD40LG, CFH, GAB3, GNLY, ID2, MCOLN2, MCTP2, NKG7, STXBP1

Column: SupplementaryFile1.xlsx-Table_S2-SBT_Expansion_D0
Genes (1007): AAK1, ABCD2, ABCG1, ABHD11, ABL2, ABLIM2, ACACB, ACTR5, ACVR2B, ADAMTS17, ADARB1, ADCY3, ADGRB1, ADGRB2, ADGRL1, ADM5, ADRA2B, ADSS1, AFAP1, AFF3, AGPAT2, AHNAK, AHR, AK5, AKAP6, AKIRIN2, AKT3, ALMS1, ALOX5AP, ALPK1, AMIGO1, AMY2B, AMZ1, ANKK1, ANKMY1, ANKRD31, ANKRD37, ANKRD42, ANKS3, ANKS6, ANXA1, AOC2, AOC3, APBA2, APBB1, APOE, AREG, ARHGAP32, ARHGAP33, ARHGEF10, ARL4A, ARMCX4, ARMH1, ARRDC2, ARRDC3, ARRDC4, ARVCF, ASAP1, ASIC3, ASPH, ATAD3B, ATF3, ATF7IP, ATP1A3, ATP2B1, ATP6V1E2, ATXN7, ATXN7L1, ATXN7L2, AUTS2, AVIL, AVPI1, AXIN2, B3GNT2, BACH1, BACH2, BAG3, BAMBI, BBOF1, BCAS1, BCAS2, BCL2A1, BCL9L, BCLAF1, BEX2, BICDL1, BMP8B, BORCS8-MEF2B, BRICD5, BTG2, C10orf105, C12orf42, C12orf57, C17orf107, C19orf73, C1QTNF3, C1QTNF6, C1orf162, C4orf46, C8orf44-SGK3, C9orf72, CABYR, CACHD1, CACNA1F, CACNA1H, CALY, CAMK2N1, CAMK4, CAND2, CAPN7, CAPRIN2, CAPS, CASZ1, CATSPER2, CBX4, CBX7, CCDC136, CCDC141, CCDC17, CCDC184, CCDC57, CCDC59, CCDC88A, CCDC9B, CCNL1, CCNL2, CCNP, CCNT1, CCR9, CCSAP, CD69, CD83, CD84, CDAN1, CDC14A, CDC14B, CDC42BPG, CDC42EP4, CDC50B, CDH23, CDH24, CDHR3, CDK13, CDK16, CDK20, CDK5R1, CDKN1B, CDKN2AIP, CDKN2D, CEACAM4, CEBPA, CELSR2, CENPV, CEP120, CEP290, CEP72, CEP85L, CEP95, CFAP184, CFAP20, CFAP410, CFAP44, CHCHD6, CHD1, CHD2, CHMP1B, CHN1, CHRM4, CHTF18, CIB1, CIB2, CIDEB, CILP, CIRBP, CITED4, CLASRP, CLCF1, CLEC18A, CLEC2B, CLK1, CLK4, CLOCK, CMPK2, CNOT6L, CNTNAP1, COL5A1, COL5A3, COL6A1, COL6A3, CORO2A, CPNE2, CRABP2, CREBRF, CRIP2, CROCC, CSKMT, CSRNP1, CUBN, CXCL16, CXCR5, CYB5D1, CYP2D6, CYP2D7, CYTH3, DBNDD1, DBNDD2, DCHS1, DCLRE1B, DDIT3, DDIT4, DDX3Y, DDX5, DDX51, DENND4A, DENND6A, DGKD, DHRS3, DIP2C, DISC1, DLGAP3, DLL1, DMPK, DMTN, DMWD, DNAH8, DNAI2, DNAJB1, DNAJB9, DNAJC25, DNAJC27, DNLZ, DOCK6, DOCK7, DPH7, DRC4, DRC5, DRICH1, DTX1, DUSP1, DUSP10, DUSP2, DUSP3, DUSP4, DUSP5, DUSP8, DXO, DYRK1A, EBF4, EDAR, EDN1, EEA1, EEF1A2, EEPD1, EGR1, EGR4, EHBP1L1, EID3, EIF1, EIF1AD, EIF4A2, EIF5, ELF1, ELF2, ELF3, ENGASE, EPB41L5, EPC1, EPC2, EPHA1, EPHB4, EPHB6, EPHX2, EPN2, EPPK1, ERO1B, ERP27, ERRFI1, ETNK2, EVA1C, EVC, EVC2, EXPH5, FAM117B, FAM169A, FAM193B, FAM229A, FAM76B, FANK1, FBF1, FBP1, FBXO33, FBXW10B, FBXW4, FBXW7, FCGBP, FCGRT, FCRL1, FCRL2, FEM1C, FGF11, FGF9, FHIP1A, FHIP2B, FNBP4, FOS, FOXJ1, FOXO1, FOXO4, FOXP1, FRMD3, FSCN3, FUT5, FXYD2, FYB1, GADD45B, GALNT12, GAREM2, GCC2, GCNT4, GCOM1, GDF9, GDPD3, GEM, GFRA2, GGT7, GKAP1, GLCCI1, GNA11, GNG7, GOLGA8M, GOLGA8N, GPLD1, GPR174, GPR18, GPR183, GPR25, GPR35, GPRASP1, GRM2, GRPEL1, GSAP, GSTM3, GZF1, GZMK, H1-10, H1-3, H1-4, H2AC12, H2AC17, H2AC19, H2AC20, H2AC25, H2AC8, H2BC18, H2BC21, H3-3B, H3C1, H4C11, H4C16, HABP4, HACD1, HAS3, HAUS3, HEG1, HELB, HELZ2, HERPUD2, HEXIM1, HID1, HIP1R, HIPK1, HIVEP1, HIVEP2, HNRNPA0, HNRNPDL, HNRNPH1, HOOK1, HSF2, HUS1B, ICA1, ID1, ID2, IER2, IER5, IER5L, IFFO2, IFIT2, IFITM1, IFNG, IFNLR1, IFRD1, IFT172, IKZF5, IL12A, IL17RC, IL17RE, IL6ST, IL7R, ING1, ING2, INO80D, IPCEF1, IQCC, IQCN, IRAG2, IRAK3, IRF2BP2, IRF8, IRGM, IRS2, ISM1, ISYNA1, ITGA5, ITPKB, ITPRIP, JADE1, JAM3, JAZF1, JMJD1C, JMJD7, JMY, JUN, JUNB, JUND, KALRN, KANSL1, KANSL2, KAT6A, KAT6B, KCNA3, KCNA6, KCNC4, KCNH3, KCNJ14, KDM2A, KDM6B, KLF10, KLF11, KLF12, KLF4, KLF6, KLF9, KLHDC1, KLHL11, KLHL15, KLHL28, KLKB1, KLRB1, KMT2E, KMT5C, KRT18, KRT72, KRT73, KTI12, L3MBTL3, LAMP3, LARGE2, LCN10, LCOR, LEF1, LGALS4, LGR4, LIPT2, LMCD1, LMNA, LMO7, LONRF3, LRP6, LRRC37B, LRRC70, LRRC75A, LSMEM1, LTBP3, LUC7L, LY6G5B, LY9, LYPD3, LYSMD2, LZTS3, MACF1, MAFF, MAGEE1, MAML2, MAP3K1, MAP3K14, MAP3K8, MAP4K5, MAPK8IP1, MAPRE3, MARCKSL1, MATN1, MBNL2, MBTD1, MC1R, MCF2, MCF2L, MCF2L2, MDK, MDM4, MED17, MED21, MED30, MEF2D, MEGF6, MEST, METAP1D, MEX3B, MICALL2, MID2, MIDEAS, MISO1, MLF1, MOAP1, MPP7, MRC1, MRPL55, MS4A1, MSL2, MTSS2, MTURN, MUSTN1, MVB12B, MX2, MYADM, MYH3, MYLIP, MYLK4, MYO15B, MYZAP, NAA16, NAB1, NAIP, NAP1L5, NAV2, NBPF19, NCAPH2, NCK2, NDRG2, NECAP1, NECTIN1, NEK10, NELL2, NFIA, NFIX, NFKBIA, NFKBIE, NFKBIZ, NIBAN3, NIPAL4, NKD1, NKPD1, NKTR, NLGN2, NLRP6, NOCT, NOL4L, NOTCH1, NOXA1, NPAS2, NPIPA1, NPIPA5, NPIPA8, NPIPB11, NPIPB5, NPIPB6, NPTXR, NR1D1, NR1D2, NR3C1, NR3C2, NR4A1, NR4A2, NR4A3, NRARP, NRF1, NSMCE3, NSMF, NUAK2, NUDT15, NXF1, NXT1, NYAP1, OBSCN, OCM, ODC1, ODF2L, OMG, OSBPL1A, OSER1, OTUD1, OTUD3, OVGP1, OXNAD1, P3H3, PAIP2B, PAQR7, PARD6B, PARP6, PARP8, PATJ, PBX3, PCBP3, PCDH1, PCED1A, PCF11, PCNX1, PCNX2, PCP2, PCSK5, PDE7A, PDE8A, PEG10, PELI1, PER1, PER2, PEX39, PGGHG, PHC1, PHC3, PHF1, PHF12, PHF3, PHKA2, PHKG1, PHLDA1, PHLDB1, PIBF1, PIGA, PIK3R1, PILRB, PIM3, PITPNC1, PIWIL2, PIWIL4, PKD1, PLA2G4B, PLAAT4, PLAC8, PLCL1, PLEK, PLEKHA1, PLEKHF2, PLEKHG1, PLEKHG5, PLEKHH2, PLK2, PLXDC1, PLXNA1, PLXNB1, PM20D2, PMAIP1, PNPLA2, PNRC1, POC1B-GALNT4, POFUT2, POMT2, POU2F1, POU3F1, POU6F1, PPM1N, PPP1R15A, PPP1R15B, PPP1R2, PPP2R2B, PPP3CC, PRDM11, PRDM15, PRDM2, PRELID2, PRKCE, PRKCZ, PRKN, PROCA1, PRR7, PRRT1, PRRT2, PRXL2C, PSD, PTBP2, PTCH1, PTGER4, PTK2, PTMA, PTP4A1, PTPRS, PUM1, PYGM, R3HDM2, RAB11FIP3, RAB33B, RABL2B, RALGPS1, RAP1GAP2, RASA2, RASD1, RASD2, RASGRF2, RASGRP2, RBBP6, RBM39, RBM7, RCN3, REL, RELT, REM2, RETREG1, RFX3, RGCC, RGL4, RGMB, RGPD1, RGPD5, RGPD8, RGS1, RGS12, RGS16, RGS2, RHOB, RHOXF1, RIC3, RICTOR, RILPL1, RIMKLB, RIN1, RIPK4, RND1, RNF130, RNF138, RNF139, RNF144A, RNF169, RNF175, RNF212, RNF216, RNF222, RNF38, RNF43, ROBO3, RORA, RPGR, RSBN1, RSPH4A, RSRC2, RYK, SAMD12, SAMD8, SAMTOR, SAP25, SARDH, SBDS, SCMH1, SCML1, SCML4, SCNN1D, SCX, SDK2, SECISBP2, SELENOM, SELENON, SEMA4C, SERPINB6, SERTAD2, SF1, SFI1, SGF29, SGK1, SGMS1, SH3RF3, SHISAL2A, SIAH2, SIGIRR, SIK1, SIN3B, SIRT1, SIX5, SLC14A1, SLC16A6, SLC22A23, SLC22A5, SLC25A25, SLC25A27, SLC25A28, SLC25A34, SLC25A36, SLC25A45, SLC2A4RG, SLC30A1, SLC40A1, SLC45A1, SLC5A2, SLC5A6, SMAD7, SMAGP, SMIM5, SMN1, SMURF2, SMYD5, SNAI1, SNED1, SNRK, SNRNP70, SORBS3, SOWAHC, SPATA2, SPATA6L, SPEF2, SPEG, SPON1, SPRY1, SPTY2D1, SRRM1, SRRM2, SRRT, SRSF2, SRSF3, SRSF5, SRSF7, ST3GAL3, ST8SIA1, STAM, STK17A, STMN3, STRC, SUCO, SUSD2, SUSD4, SVIL, SYCP2, SYDE2, SYS1, TAF3, TAF4B, TAFA2, TAGAP, TAMALIN, TBCC, TBX19, TCAP, TCEA3, TCF7, TCF7L2, TEKTIP1, TENT4A, TENT4B, TENT5C, TFAP2E, TGFBI, TGIF1, THAP9, THRA, THSD1, THUMPD1, TIAM1, TIAM2, TIFA, TIGD1, TLR5, TMEM71, TMEM86B, TMEM88, TMEM8B, TMIE, TMOD2, TNFAIP3, TNFRSF13C, TNFRSF19, TNFRSF25, TNK1, TNK2, TNRC6B, TNRC6C, TNS2, TNXB, TOB1, TOE1, TOGARAM2, TOP1MT, TOPORS, TOX2, TP53I11, TP53INP2, TPCN1, TPH1, TPM2, TPPP, TRA2B, TRABD2A, TRAF4, TRAF6, TRERF1, TRIM39, TRIM7, TRMT61B, TSC22D1, TSC22D2, TSC22D3, TSNARE1, TSPOAP1, TSPYL1, TSPYL2, TSPYL4, TTC39C, TTLL11, TUBA1A, TUBB2A, TUBB2B, TUBE1, TVP23C, TWF1, TXLNG, UBAP1L, UCP3, ULK2, UPB1, UPK3B, USP3, USP53, USP54, USPL1, VAMP2, VASH1, VAV3, VCPKMT, VILL, WDPCP, WDR27, WDR74, WEE1, WHAMM, WNT10A, WNT7A, YPEL5, YRDC, ZBTB10, ZBTB11, ZBTB20, ZBTB21, ZBTB25, ZC3H12A, ZC3H12D, ZC3H6, ZCCHC2, ZCCHC7, ZCCHC8, ZCWPW1, ZDHHC11B, ZEB1, ZFAND2A, ZFAND4, ZFP28, ZFP36, ZFP36L2, ZFP69, ZFYVE9, ZGLP1, ZMAT1, ZNF135, ZNF136, ZNF14, ZNF208, ZNF223, ZNF23, ZNF239, ZNF26, ZNF273, ZNF276, ZNF281, ZNF300, ZNF331, ZNF333, ZNF354A, ZNF365, ZNF367, ZNF394, ZNF415, ZNF439, ZNF44, ZNF460, ZNF467, ZNF483, ZNF492, ZNF506, ZNF541, ZNF548, ZNF554, ZNF558, ZNF571, ZNF574, ZNF599, ZNF628, ZNF629, ZNF630, ZNF639, ZNF662, ZNF681, ZNF703, ZNF800, ZNF831, ZNF844, ZNF853, ZNF888, ZNRF3, ZSCAN18, ZSWIM5, ZXDA, ZXDB, ZXDC

Column: SupplementaryFile1.xlsx-Table_S2-SBT_Expansion_D14
Genes (1288): AACS, AARS1, ABAT, ABCB6, ABHD4, ABHD6, ABI3, ABRACL, ACAA2, ACAT1, ACAT2, ACLY, ACO1, ACOT13, ACOX1, ACP2, ACSS2, ACTA2, ACTB, ACTN1, ACY1, ADAM10, ADAMTS1, ADAMTS4, ADAMTS6, ADGRG1, ADGRG5, ADH5, ADIPOR2, ADPRH, AFMID, AGMAT, AGPAT5, AHRR, AIFM1, AIMP2, AK4, AKR1C3, ALAS1, ALDH1B1, ALDH4A1, ALDH6A1, ALG1, ALKAL2, AMOTL1, ANG, ANLN, ANO10, ANPEP, ANXA4, AP1S1, AP3M1, AP3M2, APBA1, APEX2, APOBEC3C, APOBEC3F, APOBEC3G, APOBEC3H, APOL1, APOL2, APOL4, APOLD1, APP, AQP3, AQP7, ARF3, ARG2, ARHGEF39, ARID3A, ARL11, ARL2, ARL6IP1, ARL6IP5, ARMC7, ARPC5, ARSB, ASB2, ASB9, ASF1B, ASIC1, ASPHD2, ASPM, ASPNAT, ATOSB, ATOX1, ATP13A3, ATP5PB, ATP6V0A1, ATP6V0D1, ATP6V0E1, ATP6V1A, ATP6V1B2, ATP6V1D, ATP7A, ATPSCKMT, ATRNL1, AURKA, AURKB, B3GALNT1, B3GALT2, B3GALT4, B3GNT8, B3GNT9, B4GALT5, BABAM2, BAG2, BAK1, BATF, BAX, BBS12, BCAT2, BCL2L1, BDH2, BHLHE40, BIRC5, BIVM, BLM, BLVRB, BMAL2, BMF, BMP2K, BPGM, BPNT1, BRCA1, BRI3, BRK1, BRSK1, BSPRY, BUB1, BUB1B, BYSL, C10orf88, C14orf119, C17orf58, C19orf38, C1GALT1C1, C3AR1, C3orf18, C5AR2, CA6, CABLES1, CALD1, CALR, CAMK1, CAMKK2, CANX, CAPNS1, CAPZA1, CARD6, CASP3, CASP9, CASR, CAVIN3, CBLN3, CBR1, CBR3, CBS, CBX2, CCDC102A, CCDC106, CCDC125, CCDC127, CCDC47, CCDC71, CCL4, CCL5, CCNA2, CCNB1, CCNB2, CCND2, CCNF, CCR1, CCR4, CCR5, CCRL2, CD109, CD226, CD300LD, CD33, CD4, CD53, CD59, CD68, CD70, CD74, CD79B, CD80, CD81, CD86, CD99L2, CDC123, CDC20, CDC25A, CDC25C, CDC45, CDC50A, CDCA2, CDCA3, CDCA5, CDCA7L, CDCA8, CDIP1, CDK1, CDK2AP1, CDK4, CDK5, CDK6, CDKL2, CDKN2A, CDKN2B, CEACAM1, CECR2, CENPA, CENPE, CENPF, CENPI, CEP55, CES3, CES4A, CHAC2, CHCHD1, CHEK1, CHP1, CHPF, CHRNA6, CHST14, CIP2A, CISD1, CISH, CKAP2L, CKAP5, CKLF, CLCN3, CLDN5, CLDND1, CLIC3, CLIC4, CLIP3, CLTA, CLTC, CMBL, CMTM3, CMTM6, CMTR2, CNOT6, COA3, COA7, COL15A1, COLGALT2, COMMD3, COMMD4, COMT, COPB2, COPG1, COQ5, CORO1B, CORO1C, CPLX1, CPOX, CPPED1, CPSF2, CPT1A, CPT2, CPTP, CRACD, CRACR2B, CREB3L3, CREG2, CRIM1, CRYBG3, CSF1, CSF2RB, CST3, CSTB, CSTF1, CSTPP1, CTIF, CTNS, CTSA, CTSC, CTSD, CTSH, CUX2, CXCR1, CXCR3, CXCR6, CYBRD1, CYFIP1, CYP1A1, CYP1B1, CYP51A1, CYSTM1, DACT1, DARS1, DARS2, DBI, DCAF12, DCBLD1, DCLRE1A, DCPH1, DCPS, DDB1, DDB2, DENND5B, DEPDC1, DEPDC1B, DERL3, DGAT2, DHCR24, DHCR7, DHDDS, DHFR2, DHRS1, DHRS2, DHRS7B, DIAPH3, DIPK1A, DIXDC1, DLGAP5, DNAAF10, DNAJB5, DNAJC14, DNAJC28, DNAJC5, DNAJC6, DNALI1, DNASE2, DNMBP, DOK1, DOLK, DPP3, DPP4, DPYSL2, DQX1, DRAM1, DRP2, DSCC1, DST, DTL, DUSP14, DUSP7, DYNC1I2, DYNLL1, E2F1, E2F3, E2F7, E2F8, EBI3, EBP, ECE2, ECT2, EDA2R, EFNB1, EGFL6, EGLN3, EHHADH, EIF1AY, ELOVL6, EMC2, EMILIN2, EMP1, ENO1, ENPP4, EPAS1, EPHB1, EPOP, EPRS1, ERAP1, ERG28, ERMP1, ESCO2, ESPL1, ESYT1, ETFDH, ETHE1, ETS2, EVA1B, EVI5, EXO1, EXOC6B, EXOSC4, EYA2, F2R, FAABTP, FADD, FADS1, FADS2, FAH, FAM110A, FAM114A1, FAM171A1, FANCI, FBN1, FBXL8, FBXO10, FBXO22, FBXO43, FCER1G, FCER2, FDFT1, FDPS, FDXR, FEN1, FES, FGGY, FH, FIRRM, FKBP1A, FLNB, FLVCR2, FNDC10, FNIP2, FOCAD, FOXM1, FOXRED2, FPGT, FREM3, FURIN, FUT8, FZD6, G3BP1, G6PD, GAB2, GABARAP, GALE, GALK2, GALNT2, GAPDH, GART, GAS2L1, GATB, GBA1, GBE1, GCAT, GCHFR, GCNT1, GEMIN6, GEMIN7, GET1, GFUS, GGH, GIMAP4, GINS1, GJA3, GJB2, GK, GLB1, GLMP, GLO1, GLRX2, GLUL, GM2A, GNB4, GNG10, GNGT2, GNPDA1, GNPTAB, GNS, GOLIM4, GOLPH3L, GP5, GPR146, GPR15, GPR171, GPR63, GPRC5A, GPSM2, GPT2, GPX1, GRIK5, GRK3, GRN, GRPEL2, GSDMA, GSTZ1, GTF2IRD1, GTF3C6, GTSE1, GYG1, GZMB, HAVCR2, HBEGF, HEATR6, HES1, HEXA, HEXB, HEXIM2, HFE, HIBCH, HJURP, HKDC1, HLA-DRA, HMBS, HMG20A, HMGCL, HMGCR, HMGCS1, HMMR, HMOX1, HOMER2, HOMEZ, HPGDS, HPS5, HRH2, HSD3B7, HSF4, HSPA1A, HTATSF1, HYAL2, HYCC1, HYLS1, ICAM2, ICAM4, ICMT, IDH1, IFI30, IGF1, IGF2BP3, IGF2R, IGFBP3, IGFBP4, IGFLR1, IGSF9B, IKBIP, IKZF4, IL12RB2, IL1R1, IL1R2, IL1RN, IL2RA, IL32, IL3RA, IL9R, ILDR1, ILK, INIP, INKA2, INPP1, INSIG1, INTS5, IQGAP3, IQSEC2, ITGAM, ITGAX, ITSN1, JDP2, JPT1, JUP, KANK3, KAT2B, KBTBD7, KCNK1, KCNK6, KCNQ3, KCTD10, KCTD21, KCTD3, KCTD5, KDSR, KEAP1, KIAA0040, KIAA1671, KIF11, KIF14, KIF15, KIF18A, KIF18B, KIF20A, KIF23, KIF24, KIF26A, KIF2C, KIF4A, KIFAP3, KIFC1, KLF8, KLHL2, KNL1, KNSTRN, LACTB2, LAG3, LAMP2, LAPTM4B, LARS2, LAT2, LATS2, LCN12, LDLR, LEO1, LEPR, LEPROT, LGALS1, LGALS3, LGALS3BP, LGALSL, LGMN, LIF, LIG4, LILRA6, LIMS2, LMAN2, LMO4, LOXL3, LPAR3, LPAR5, LPAR6, LPCAT2, LPCAT3, LPXN, LRP4, LRP5, LRRC32, LRRC34, LRRC61, LTA, LTB, LY96, LYPLAL1, LYZ, LZTS1, MAF, MAFG, MAGI1, MAGT1, MAN1A1, MANF, MAOA, MAP1A, MAP3K20, MAP7D3, MAPKAPK3, MAST1, MAT2A, MATCAP1, MB21D2, MBOAT7, MBTPS2, MCM10, MCM6, MCOLN2, MCOLN3, MDFIC, MDM2, MED11, MED18, MED20, MED7, MELK, MESD, METTL13, MFAP1, MFSD1, MGAT1, MGAT3, MGME1, MGST2, MIB1, MICAL2, MINDY1, MINPP1, MKI67, MLC1, MLEC, MMAB, MMACHC, MMP25, MMRN1, MMUT, MNMIP1, MOB3A, MORN4, MOSPD1, MOSPD3, MPDU1, MPST, MPV17, MPZL1, MR1, MRC2, MRFAP1L1, MRPL12, MRPL13, MRPL15, MRPL17, MRPL19, MRPL27, MRPL35, MRPL37, MRPL51, MRPS15, MRPS6, MSANTD4, MSMO1, MSRB1, MTCH2, MTHFD1, MTHFD2, MTMR11, MTNAP1, MUC1, MVD, MVK, MYBL2, MYCBP, MYDGF, MYH10, MYL6B, MYLK, MYO18B, MYO1E, MYO5C, MYO6, MYOF, MYRF, MZB1, NACC1, NACC2, NALF2, NANP, NANS, NAPEPLD, NAPG, NAT1, NCALD, NCAPG, NCAPH, NCEH1, NCF2, NCR3, NCS1, NCSTN, NDFIP2, NDN, NDUFA12, NDUFAF1, NDUFAF3, NDUFB3, NDUFB5, NDUFC2, NDUFS2, NDUFV2, NECAB3, NEIL3, NEK2, NFE2L3, NIBAN2, NICOL1, NIPA1, NKD2, NKG7, NLN, NMNAT1, NOL3, NOP10, NOS3, NOVA2, NPC1, NPC2, NPDC1, NPTN, NPTX1, NQO1, NR6A1, NRN1, NRP1, NRROS, NRSN2, NSDHL, NTAQ1, NUCB1, NUDT5, NUDT6, NUF2, NUP37, NUP43, NUSAP1, OIP5, OLAH, OLFM2, OPN3, ORAI2, ORAI3, ORMDL2, OSBPL6, OSGIN2, OTUB2, P2RX4, P4HB, PABIR1, PACSIN1, PAICS, PAK1, PALLD, PAM, PANK1, PANX2, PARP1, PBK, PBLD, PCCA, PCDH8, PCED1B, PCK2, PCSK6, PCTP, PDCD1LG2, PDE6G, PDGFA, PDGFRB, PDHB, PDIA4, PDIA5, PDIA6, PDP2, PDXK, PEAK1, PEPD, PEX11B, PFKFB2, PFKM, PGAM1, PGD, PHF23, PHF6, PHGDH, PHLDA3, PHPT1, PHTF2, PIF1, PIGF, PIGM, PIGN, PIGV, PIK3R3, PIM1, PIM2, PIMREG, PIP5K1B, PIR, PKD1L3, PKD2, PKMYT1, PLA2G15, PLAU, PLAUR, PLCG2, PLEKHB2, PLEKHF1, PLEKHN1, PLEKHO2, PLK1, PLOD1, PLPP1, PLXNB2, PMCH, PNPO, POC1A, PODXL, POGLUT2, POLH, POLQ, POLR1G, POLR3K, POP1, POU2AF1, POU4F1, PPIL1, PPM1G, PPP1R26, PPT1, PRDX1, PRDX3, PRDX4, PREPL, PRF1, PRICKLE4, PRKAR1A, PRKAR1B, PROB1, PROS1, PRR11, PRR29, PRRG4, PRSS23, PSAT1, PSEN2, PSMA4, PSMB5, PSMD1, PSPH, PTGDR2, PTGER2, PTGIR, PTGIS, PTPN14, PTPN9, PTPRG, PTPRK, PTPRO, PTRH2, PVR, PVRIG, PYCARD, PYCR1, RAB10, RAB11FIP1, RAB19, RAB23, RAB31, RAB33A, RAB38, RACGAP1, RAD51, RAD54L, RALB, RAMP1, RAP2A, RAP2B, RARS1, RASGRP4, RBBP8, RBKS, RBM12B, RBM47, RBM4B, RBX1, RCAN2, RCBTB2, RDH10, REEP5, RENBP, REXO2, RGS9, RHOC, RHOU, RIMOC1, RIOX2, RMDN1, RMND1, RNASE4, RNF14, RNF185, RNF213, RNF34, RPE, RPN1, RPP25, RPP25L, RRAGD, RRAS, RRAS2, RRM2, RRM2B, RTN4RL1, RTP4, RUMY1, RUMY2, RUMY3, RUMY4, RWDD2B, RYR1, RYR2, S100A11, S100P, S100Z, S1PR4, SAMHD1, SAPCD2, SASH1, SCAMP4, SCARB1, SCD, SCGB3A1, SCN2A, SCPEP1, SDF2, SDHC, SDHD, SEC22B, SEC23B, SEC23IP, SEC24D, SEC31B, SEL1L, SELPLG, SEMA4A, SEPHS2, SERAC1, SERPINE2, SERPINI1, SFN, SFXN1, SGO1, SGO2, SH2D1A, SH3BP5L, SHCBP1, SIRAL1, SIT1, SKA1, SKA3, SLAMF1, SLAMF7, SLC15A4, SLC16A13, SLC16A3, SLC16A4, SLC16A9, SLC17A5, SLC1A4, SLC1A5, SLC20A2, SLC23A1, SLC25A12, SLC25A15, SLC25A20, SLC25A23, SLC26A4, SLC27A2, SLC29A1, SLC30A6, SLC35A5, SLC35B2, SLC35C1, SLC35F3, SLC35F6, SLC37A2, SLC38A7, SLC39A1, SLC39A14, SLC39A8, SLC41A2, SLC47A1, SLC4A11, SLC50A1, SLC5A3, SLC61A1, SLC71A2, SLC7A11, SLC9B2, SLCO4A1, SLFN12, SMC2, SMCO4, SMG8, SMIM15, SMIM3, SMPDL3B, SMTN, SNAI3, SNAPC3, SNAPIN, SNCA, SND1, SNRNP25, SNTB1, SNX20, SNX29, SNX32, SNX5, SNX8, SOCS1, SOCS2, SOCS6, SORT1, SOS1, SPATS2L, SPC24, SPC25, SPHK2, SPINT1, SPIRE1, SPN, SPOCK1, SPP1, SPPL2A, SPRING1, SPTLC2, SPTSSA, SQLE, SQOR, SRD5A1, SREBF2, SRP54, SRP9, SSR3, SSTR3, STAC3, STAP2, STARD4, STARD8, STIP1, STMN1, STRADB, STRIP2, STT3A, STT3B, STX3, STX7, STXBP1, SUCLA2, SULT1B1, TALDO1, TARS1, TBC1D14, TBC1D22B, TBCA, TBXA2R, TCAF2, TCAIM, TCEAL8, TCN2, TEX14, TGFBR1, THAP8, TICRR, TIMM8B, TIMP1, TIPE2, TJP2, TK1, TLNRD1, TLR1, TLR6, TLX2, TM7SF2, TM7SF3, TM9SF1, TM9SF2, TMC4, TMCO1, TMED10, TMED9, TMEM101, TMEM102, TMEM140, TMEM168, TMEM169, TMEM178B, TMEM184B, TMEM200A, TMEM217, TMEM223, TMEM250, TMEM256, TMEM273, TMEM38A, TMEM53, TMEM60, TMEM68, TMEM97, TNFRSF11A, TNFRSF1B, TNFRSF8, TNFSF11, TNFSF14, TNFSF8, TNFSF9, TNIP3, TNS1, TOLLIP, TOMM40L, TOP2A, TOR4A, TP53I3, TP53RK, TPCN2, TPM4, TPP1, TPX2, TRAPPC1, TRAPPC6B, TRAT1, TREML2, TRIB3, TRIM46, TRIM47, TRIO, TRIP10, TRIP13, TRIP6, TRMT1L, TROAP, TRUB1, TSLIG3B, TSPAN15, TSPAN31, TSPO, TST, TTC9C, TTK, TTYH3, TUBB, TUBB4A, TUBB6, TUBG1, TWIST1, TWSG1, TXLNA, TXLNB, TXN, TXN2, TXNDC15, TXNDC17, TXNDC5, TXNDC9, TXNRD1, TYMS, TYRO3, UBE2C, UBE2F, UBE2T, UBL4A, UBTD2, UCK2, UCP2, UGDH, UGP2, UHRF1, UQCC1, UQCC6, USHBP1, USP28, USP49, UTP11, UTP14C, UTP3, VANGL1, VCL, VDAC1, VDAC3, VDR, VKORC1, VMP1, VPS25, VPS35, VPS35L, VPS41, VWA5A, VWCE, WARS1, WARS2, WDFY1, WDFY4, WDHD1, WDR12, WDR25, WDR31, WDR41, WIPI1, WSB2, XPNPEP2, YARS1, YBX3, YIPF4, YIPF6, YWHAE, YWHAG, ZBED2, ZBTB32, ZBTB6, ZC2HC1C, ZDHHC12, ZDHHC14, ZDHHC16, ZDHHC23, ZFHX2, ZFYVE21, ZG16B, ZMAT3, ZMPSTE24, ZNF174, ZNF20, ZNF213, ZNF226, ZNF227, ZNF234, ZNF28, ZNF282, ZNF594, ZNF613, ZNF672, ZNF691, ZNF780B, ZSCAN22, ZSCAN9, ZWINT
